Paper: PMC11749457
Source: Rummagene, which extracts columns of genes from supplementary tables. Genes are given as human symbols even where the study used another organism, and not in the table's order.

Column: 12931_2025_3099_MOESM1_ESM.xlsx-Sheet1-Unnamed_0
Genes (32): ABCB1, ASPN, CCDC80, CFH, COL14A1, CP, DSC3, DTHD1, EPHA3, FCN3, GEM, IL13RA2, LTBP1, MMP7, OGN, PI15, POSTN, RGS1, RGS5, RNASE2, S100A12, S100A8, S100A9, SFRP2, SFRP4, SLC6A4, SULF1, THY1, TMEM100, VCAM1, VIPR1, ZNF711

Column: 12931_2025_3099_MOESM2_ESM.xlsx-Sheet1-geneID
Genes (229): ADCY8, ADGRE1, ADRA2B, AK8, AMZ1, ANGPT1, ANGPTL4, ANGPTL5, ANGPTL7, ANK1, ANKRD37, APOA1, APOBEC2, APOLD1, ASB4, ASIC4, ATP6V1C2, BMP5, BMP7, BMX, BNC1, C4BPB, CADPS, CAMK2A, CCDC150, CCL23, CCL3L3, CCR2, CD163, CD1E, CD300E, CD38, CDC45, CDH23, CES1, CHI3L1, CHRNA1, CLEC18B, CMKLR1, CNKSR3, COL11A1, COL6A5, COMP, CPA3, CR2, CRB2, CRIP1, CRLF1, CSF3, CT45A10, CTSG, CTXND1, CX3CR1, CXCL13, CXCR2, CYB5R2, CYP26B1, CYP4A11, CYP4F3, CYP4Z1, DEPTOR, DLGAP1, DPP6, DRAXIN, DYRK3, EBF1, EFCC1, EFHD1, ELMOD1, EMILIN3, ENDOU, ENPP3, ERVFRD-1, F2RL3, FCER1A, FCGR3B, FCRL6, FGF10, FGF7, FGFBP2, FIBIN, FUT3, G0S2, GALNT15, GCSAML, GDF10, GJB3, GLDN, GOLGA6L4, GOLGA8Q, GRM2, GSDMA, GSG1L, GYPE, H2BC6, H3C6, HAND1, HLA-DRB5, HP, HPGDS, HS3ST2, IGSF10, ITLN1, JAKMIP2, JUND, KANK4, KIR3DL2, KIT, KITLG, KLRF1, KNDC1, KREMEN1, KRT4, KRT81, KRT86, L1TD1, LGALS12, LGALS9C, LHB, LILRA2, LIPG, LMNA, LOC102724023, LOC102724159, LRRC18, LRRC71, LRRN3, LTK, MACROD2, MAS1L, MED12L, MLC1, MMP19, MMP9, MROH5, MS4A2, MT1E, MT1F, MT1G, MUC16, MYADM, MYH15, MYH2, MYOM2, NCAM2, NLRP2, NOG, NOTUM, NPY4R, NT5C1A, NTM, NTNG2, NTRK1, NTRK2, OTC, P2RX5, P2RY13, PCDH11Y, PCSK6, PDLIM3, PELI1, PENK, PER2, PHEX, PKHD1L1, PKP2, PLA2G4B, PLEK2, PLEKHH2, POPDC3, PRSS21, PRSS57, PTGER1, PWP2, QRFPR, RAB44, RAPGEF3, RBM20, RCAN1, REEP1, RERGL, RIMBP2, RIMS1, RIMS4, RIPOR3, RND1, RRAD, S1PR5, SCN4B, SDR42E2, SERPINA10, SERPINE1, SERTM2, SHISA2, SHISA3, SLC10A4, SLC12A5, SLC13A2, SLC18A2, SLC2A14, SLC51B, SLC6A1, SLC6A13, SLCO4A1, SLITRK3, SPAG4, SPATA32, SPINK14, SV2B, SYT1, TBL1Y, TDRD9, TEDC1, TENM2, TENM3, TMEM132E, TMEM26, TMSB4Y, TNFRSF12A, TOX3, TPSD1, TREH, TRHDE, WDR72, WEE1, WNT2, XAGE2, ZDHHC19, ZNF750

Column: 12931_2025_3099_MOESM2_ESM.xlsx-Sheet1-gene_name
Genes (233): ADCY8, ADGRE1, ADRA2B, AK8, AMZ1, ANGPT1, ANGPTL4, ANGPTL5, ANGPTL7, ANK1, ANKRD37, APOA1, APOBEC2, APOLD1, ASB4, ASIC4, ATP6V1C2, BMP5, BMP7, BMX, BNC1, C4BPB, CADPS, CAMK2A, CCDC150, CCL23, CCL3L1, CCR2, CD163, CD1E, CD300E, CD38, CDC45, CDH23, CES1, CHI3L1, CHRNA1, CLEC18B, CMKLR1, CNKSR3, COL11A1, COL6A5, COMP, CPA3, CR2, CRB2, CRIP1, CRLF1, CSF3, CT45A10, CTSG, CTXND1, CX3CR1, CXCL13, CXCR2, CYB5R2, CYP26B1, CYP4A11, CYP4F3, CYP4Z1, DEPTOR, DLGAP1, DPP6, DRAXIN, DYRK3, EBF1, EFCC1, EFHD1, ELMOD1, EMILIN3, ENDOU, ENPP3, ERVFRD-1, F2RL3, FCER1A, FCGR3B, FCRL6, FGF10, FGF7, FGFBP2, FIBIN, FUT3, G0S2, GALNT15, GCSAML, GDF10, GJB3, GLDN, GOLGA6L4, GOLGA8Q, GRM2, GSDMA, GSG1L, GYPE, H2BC6, H3C6, HAND1, HLA-DRB5, HP, HPGDS, HS3ST2, IGSF10, ITLN1, JAKMIP2, JUND, KANK4, KIR3DL2, KIT, KITLG, KLRF1, KNDC1, KREMEN1, KRT4, KRT81, KRT86, L1TD1, LGALS12, LGALS9C, LHB, LILRA2, LIPG, LMNA, LOC102724023, LOC102724159, LRRC18, LRRC71, LRRN3, LTK, MACROD2, MAS1L, MED12L, MLC1, MMP19, MMP9, MROH5, MS4A2, MT-ATP6, MT-ATP8, MT-ND4L, MT-ND5, MT1E, MT1F, MT1G, MUC16, MYADM, MYH15, MYH2, MYOM2, NCAM2, NLRP2, NOG, NOTUM, NPY4R, NT5C1A, NTM, NTNG2, NTRK1, NTRK2, OTC, P2RX5, P2RY13, PCDH11Y, PCSK6, PDLIM3, PELI1, PENK, PER2, PHEX, PKHD1L1, PKP2, PLA2G4B, PLEK2, PLEKHH2, POPDC3, PRSS21, PRSS57, PTGER1, PWP2, QRFPR, RAB44, RAPGEF3, RBM20, RCAN1, REEP1, RERGL, RIMBP2, RIMS1, RIMS4, RIPOR3, RND1, RRAD, S1PR5, SCN4B, SDR42E2, SERPINA10, SERPINE1, SERTM2, SHISA2, SHISA3, SLC10A4, SLC12A5, SLC13A2, SLC18A2, SLC2A14, SLC51B, SLC6A1, SLC6A13, SLCO4A1, SLITRK3, SPAG4, SPATA32, SPINK14, SV2B, SYT1, TBL1Y, TDRD9, TEDC1, TENM2, TENM3, TMEM132E, TMEM26, TMSB4Y, TNFRSF12A, TOX3, TPSD1, TREH, TRHDE, WDR72, WEE1, WNT2, XAGE2, ZDHHC19, ZNF750

Column: 12931_2025_3099_MOESM3_ESM.xlsx-mitochondria-related_genes-mitochondria-related_genes_mito-genes
Genes (619): ABLIM3, ACAA2, ACAD9, ADCK1, AFG1L, AFG3L2, AGK, AGTPBP1, AIFM1, AIFM2, AIP, AKT1, AKT3, ALKBH7, AMBRA1, AP3B1, APOO, APOOL, ARFIP2, ARHGAP11B, ARIH2, ARMC1, ARMCX3, ARRB2, ATAD3A, ATAD3B, ATAD3C, ATCAY, ATF2, ATG12, ATG13, ATG14, ATG2A, ATG2B, ATG3, ATG4B, ATG4D, ATG5, ATG7, ATG9A, ATG9B, ATP13A2, ATP23, ATP2A1, ATP5F1A, ATP5F1B, ATP5F1C, ATP5F1D, ATP5F1E, ATP5IF1, ATP5MC1, ATP5MC2, ATP5MC3, ATP5ME, ATP5MF, ATP5MG, ATP5MGL, ATP5MJ, ATP5MK, ATP5PB, ATP5PD, ATP5PF, ATP5PO, ATP7A, ATPAF1, ATPAF2, AURKA, AVP, BAD, BAG3, BAG4, BAK1, BAP1, BAX, BBC3, BCAP31, BCL2, BCL2A1, BCL2L1, BCL2L11, BCL2L2, BCS1L, BECN1, BHLHA15, BID, BIK, BLOC1S2, BMF, BNIP3, BNIP3L, BOK, C11orf65, C2orf69, CALM3, CAMK2A, CAMKK2, CAMKMT, CAV2, CCAR2, CDC37, CDK5, CEBPA, CEP89, CERS1, CERT1, CHCHD10, CHCHD2, CHCHD3, CHCHD4, CHCHD6, CHCHD7, CIBAR1, CIDEB, CISD2, CLN8, CLU, CLUH, CNP, CNTNAP1, COA1, COA3, COA4, COA5, COA6, COA8, COX10, COX14, COX15, COX16, COX17, COX18, COX19, COX20, COX4I1, COX4I2, COX5A, COX5B, COX6A1, COX6A2, COX6B1, COX6B2, COX6C, COX7A1, COX7A2, COX7A2L, COX7B, COX7B2, COX7C, COX8A, COX8C, COXFA4, COXFA4L2, COXFA4L3, CSNK2A2, CTSK, CTTN, CXADR, CYC1, CYCS, CYP26B1, CYP4A11, CYP4F3, CYP4Z1, CYRIB, DCN, DDHD1, DDHD2, DMAC1, DMAC2, DNA2, DNAJA3, DNAJC11, DNAJC15, DNAJC19, DNLZ, DNM1L, ECSIT, EDN1, EDNRA, ENDOG, EP300, EPAS1, ERBB4, EYA2, FAM162A, FANCG, FASTKD3, FBXL4, FBXO7, FBXW7, FEZ1, FIS1, FKBP8, FLCN, FMC1, FOXRED1, FUNDC1, FUNDC2, FXN, FZD5, FZD9, GABARAP, GABARAPL1, GABARAPL2, GABPB1, GBA1, GCLC, GCLM, GDAP1, GGCT, GHITM, GOLPH3, GPER1, GPX1, GRPEL1, GRPEL2, GSK3A, GSK3B, GZMB, HAP1, HAX1, HDAC6, HEBP2, HGF, HIF1A, HIGD1A, HIGD1B, HIGD1C, HIGD2A, HIGD2B, HIP1R, HK2, HMGCL, HPS4, HRK, HSD17B10, HSP90AA1, HSPA1A, HSPA1L, HSPA4, HSPA9, HSPD1, HTRA2, HTT, HUWE1, IAPP, IER3, IFI6, IFIT2, IGF1, IMMP1L, IMMP2L, IMMT, INF2, JTB, KAT2A, KDR, KIF5B, LEPROT, LETM1, LETMD1, LIG3, LMAN1, LMNA, LONP1, LRBA, LRRK2, LYRM7, MAIP1, MAN2A1, MAP1LC3A, MAP1LC3B, MAP1LC3B2, MAP1LC3C, MAPK8, MAPT, MARCHF5, MARCKS, MARK2, MCL1, MCU, MCUB, MEF2A, METTL4, MFF, MFN1, MFN2, MGARP, MGME1, MICALL2, MICOS10, MICOS13, MICU1, MICU2, MICU3, MIEF1, MIEF2, MIGA1, MIGA2, MIPEP, MLLT11, MMP9, MOAP1, MPC1, MPC2, MPV17, MPV17L, MSTO1, MT-ATP6, MT-ATP8, MT-CO1, MT-CO2, MT-CO3, MT-CYB, MT-ND1, MT-ND2, MT-ND3, MT-ND4, MT-ND4L, MT-ND5, MT-ND6, MT1E, MT1F, MT1G, MTCH2, MTERF4, MTFP1, MTFR1, MTFR1L, MTFR2, MTM1, MTX1, MTX2, MTX3, MUL1, MYH14, MYO19, NAIF1, NDUFA1, NDUFA10, NDUFA11, NDUFA12, NDUFA13, NDUFA2, NDUFA3, NDUFA5, NDUFA6, NDUFA7, NDUFA8, NDUFA9, NDUFAB1, NDUFAF1, NDUFAF2, NDUFAF3, NDUFAF4, NDUFAF5, NDUFAF6, NDUFAF7, NDUFAF8, NDUFB1, NDUFB10, NDUFB11, NDUFB2, NDUFB3, NDUFB4, NDUFB5, NDUFB6, NDUFB7, NDUFB8, NDUFB9, NDUFC1, NDUFC2, NDUFC2-KCTD14, NDUFS1, NDUFS2, NDUFS3, NDUFS4, NDUFS5, NDUFS6, NDUFS7, NDUFS8, NDUFV1, NDUFV2, NDUFV3, NECTIN2, NIPSNAP2, NMT1, NNT, NOL3, NOS3, NPEPPS, NPTX1, NUBPL, OGT, OMA1, OPA1, OPTN, OXA1L, P2RX7, PAM16, PANK2, PARK7, PARL, PARP1, PDCD5, PDE2A, PET100, PET117, PEX5, PGAM5, PHB1, PHB2, PID1, PIF1, PINK1, PISD, PITRM1, PLA2G6, PLAUR, PLD6, PLEC, PLSCR3, PMAIP1, PMPCA, PMPCB, PNPT1, POLDIP2, POLG, POLG2, PPARG, PPARGC1A, PPIF, PPP2CB, PRDX3, PRELID1, PRIMPOL, PRKAA1, PRKN, PRMT6, PSMD10, PTCD2, PUM2, PYCARD, PYROXD2, RAB29, RAB32, RAB38, RAB3A, RAB5IF, RAC2, RALA, RALBP1, RAP1GDS1, RB1CC1, RCC1L, RETREG1, RHOT1, RHOT2, RHOU, RIMOC1, RNF31, RNF41, ROMO1, RRM1, RRM2B, RTL10, SAE1, SAMM50, SCO1, SCO2, SDHA, SDHAF1, SDHAF2, SDHAF3, SDHAF4, SDHB, SDHC, SDHD, SELENON, SESN2, SFN, SH3GLB1, SHARPIN, SIAH3, SIRT4, SIRT5, SIRT7, SLC25A31, SLC25A33, SLC25A36, SLC25A4, SLC25A46, SLC25A5, SLC25A6, SLC35F6, SLC4A5, SLC71A1, SLC9A1, SLIRP, SMDT1, SMIM20, SNCA, SNX30, SNX7, SOD2, SPATA18, SPATA19, SPATA33, SPG7, SPIRE1, SQSTM1, SREBF1, SREBF2, SSBP1, STAT2, STMP1, STOML2, STOX1, STPG1, SUPV3L1, SURF1, TACO1, TAFAZZIN, TEFM, TERT, TFAM, TFRC, THEM4, THG1L, TIGAR, TIMM10, TIMM10B, TIMM13, TIMM17A, TIMM17B, TIMM21, TIMM22, TIMM23, TIMM23B, TIMM29, TIMM44, TIMM50, TIMM8A, TIMM8B, TIMM9, TMEM102, TMEM11, TMEM126A, TMEM126B, TMEM135, TMEM14A, TMEM186, TMEM223, TMEM242, TMEM70, TNFSF10, TOMM20, TOMM20L, TOMM22, TOMM34, TOMM40, TOMM40L, TOMM5, TOMM6, TOMM7, TOMM70, TOP3A, TP53, TRAK1, TRAK2, TREM2, TRIAP1, TRMT10B, TSC2, TSPO, TTC19, TWNK, TYMP, UBE2D3, UBE2J2, UBE2L3, UBL4B, UBL5, UCP2, UQCC1, UQCC2, UQCC3, UQCC5, UQCC6, UQCR10, UQCR11, UQCRB, UQCRC1, UQCRC2, UQCRFS1, UQCRH, UQCRHL, UQCRQ, USP30, USP36, VAT1, VDAC1, VDAC2, VPS11, VPS13A, VPS13C, VPS13D, VPS35, VPS54, WASF1, WDR45, WDR45B, WDR81, WDR93, WIPI1, WIPI2, YME1L1, ZDHHC6, ZNF205
